Paper: PMC8818656 (part 2 of 2)
Gene lists read by software from the paper's tables and supplementary files (Rummagene). Names were converted to human gene symbols, whatever the organism studied; row order is not kept.

Column: JCSM-13-621-s001.xlsx-DEGs-Unnamed_4
Genes (1014): CD248, MARCHF10, CRTC1, JPH1, FHIP1A, MRPS27, AGFG1, CFAP144, COL16A1, ZFY, SAMD15, GMPPB, FLI1, DRC5, NMRK2, CLDN1, RNF135, HYDIN, MME, PEAR1, SHISA3, VIP, TCEAL6, C1orf115, EGFLAM, CFL2, CHRNA1, CLEC3A, FRMPD1, CIMIP5, KCNK12, COL6A3, FAM81B, INHBB, FPGT, WDR38, PRR32, TSHZ1, CFC1, GSX1, SYTL3, ZSCAN4, ITGA10, PRKAG1, NTRK2, CFAP52, ACTN2, GZMA, RASD2, DYNLT5, TRIM43, CDC42BPG, FOXA1, MNS1, SPX, INHBE, NTRK1, CD36, CCL2, BIVM, ETV4, TCEAL5, LAMC2, FGF10, AGT, ACTG2, TMSB4Y, CACNA1S, CDKN2B, ANGPT2, ULBP1, FSTL4, CBLN2, ITIH5, HOXA9, CAPSL, CFAP74, COL1A1, CD34, CCDC170, FOXD2, SKAP2, HOXC8, ZNF714, IL1R1, TAFA5, RUNX1, PPP1R42, MYCT1, IGFBP3, MYL11, WDR93, SLFN11, CATIP, SP5, MYOG, CSPG4, ACTA1, GALNT3, NFKBIL1, LAMC3, ARMC3, SLC13A4, ABCA9, CYP26C1, STAR, S100A11, RAB43, RHOJ, DNAH5, MORN3, SLC7A6, ITM2A, MYH8, BCAP29, RNF144B, PRR18, GSTM4, DNAAF6, HLA-B, FIBIN, EPHA7, FUS, URM1, NPPA, ADGRF5, SPRY4, CHRNG, CGNL1, TXLNB, MAN2A1, ARHGAP31, BARHL1, DOCK8, GALNT5, YBX2, TOX2, MYL1, DRC1, SLITRK4, ZNF578, NKX3-2, GRAMD1B, MRM1, SIX2, TTC6, TNNI3K, DKK1, NTS, RBM7, KCNK13, TEKT1, GABRA2, KIF19, LCTL, LGI1, KLHL30, TAC1, APOL4, KLF7, PLEKHJ1, F5, SULT1E1, MYBPC1, CALHM5, VWA3B, PTGDS, ABCA10, NEXN, CRTAC1, DNAI7, EHD2, CPED1, GPNMB, KDM5D, COL15A1, RIBC2, DRC9, NGEF, MYH3, WNT1, MYL4, ZMYND10, CDHR4, FOXC1, TNNI2, FKRP, EDN3, ALDH1A3, KLHL40, AGTR2, OLFML1, RNF224, CYB5R2, GATA6, HOXB7, PBX1, THBD, FOXA2, PDXDC1, PCDHGA10, ZNF154, CFAP47, PPL, CCDC80, TRPC5, NEB, ISM2, LGSN, DAW1, SAMD12, MBOAT7, PRDM1, CPA4, GPR12, EIF2S3B, GALNT12, MEOX1, HS3ST4, SLC27A2, TBX18, ATP1B4, PRRX2, NUPR1, ADAM33, CFAP276, ANKRD20A1, HCN1, SOSTDC1, CHAC1, FST, TENT5C, GPR78, CKM, ZNF136, FAR2, DKK2, MYOM3, AHR, POTEF, ARHGDIB, SLITRK2, MYMK, KCNJ10, CABLES1, HOXB9, TMEM119, MDP1, NOMO3, NKX6-3, TBL1Y, MSTN, OSBPL10, ATP6V0C, BEND6, SVEP1, BGN, ADRA1A, NDST3, MYH6, ARHGAP36, RFPL4B, NR5A2, BLOC1S2, CHD9NB, CLMN, TEK, TEKT4, RNASE1, MUSK, KRABD5, PPFIBP2, ERBB3, NME5, ZNF471, ATP2A1, PGM5, ABCC1, ACSS1, TTC4, CFAP107, ACCS, RSPO2, VPS25, MAK, CPXM2, SLC16A3, FNDC1, GABRG3, DNAI2, STRA6, TMEM269, FBXL22, ADCY8, TTN, NLGN4Y, P2RY14, C5orf24, NFIX, DMRTA2, AMDHD2, AVPR1A, PCSK9, GPR156, ELAVL1, SNX15, PAMR1, C7, NTN1, POU4F2, HSPB2, DYDC2, DHRS3, IGFBP6, ARX, HLA-C, MTMR10, MYOM1, PSD4, CIMAP3, EML1, LAMA4, TJP3, TRIM43B, DNAH12, MSC, ADGRA2, STAC3, MPZL2, HOXA5, SPAG17, CFAP99, PCOLCE, SSH3, CFH, CFAP299, CYP2C8, MYH2, SGCA, KLHL1, CYP26A1, PLTP, HOXB8, HLX, RSPH4A, OLFML3, PI15, H3Y1, TFAP2B, COL8A2, PWP2, MYBPH, MMP25, MYH7B, BRD2, TOGARAM2, CIMIP1, MRLN, FAM163A, ROPN1L, TUBA4B, UTP14C, SSUH2, RCSD1, STAT6, DNAH9, OR4D1, CCDC157, KMO, GLYCTK, SOHLH2, ERICH2, CLIC6, SLC4A5, ERMN, CDC20B, TRIM65, EGFL7, TMEM11, TAF11L11, MYOZ2, MEF2C, ADRA1B, POSTN, NHLRC4, PRR29, IGF2, VGLL2, DBX1, GPR17, CYP2E1, GRM8, PITX3, SRPK3, FOXD1, NEUROG3, NBPF26, SYNE3, SCTR, ABCC9, MKX, CALCA, ERG, EFCAB12, CORIN, LRRC43, QNG1, NPY2R, ETS1, TRIM38, ANXA3, MCTP2, MYLK4, DYNLT4, UBFD1, C8orf48, HMCN1, KCNMB1, NADK, CXCL12, EMC6, CAVIN2, RFPL4A, KHDRBS2, BTC, VCAM1, MYO5C, TRIM49, PRG4, CDH5, CRH, SEC16B, SYNPO, SOD3, TRPC6, RCAN2, DGCR6, LOX, DDX3Y, ANOS1, WDR49, C1QTNF7, DLX1, SLC16A12, RSPH1, GLRA1, CFAP45, CRYBB2, GOLGA6L9, HACD4, SULT1C4, ACAD11, CFAP53, TTR, EFCAB6, RGS10, CAPN6, IL16, ELK3, PRND, CDC34, C6orf118, CPQ, NUDCD3, CREB3L1, HOXC9, LMOD2, SLC6A20, MYH7, TRIM55, PALMD, S100B, GCNT1, SCARA5, HEXIM2, HDC, RGPD2, DHRS4, PSMC1, RPP14, THRB, EDNRA, ISLR, SYNPO2L, CSMD3, RASEF, TGM3, HOXA6, DEMA1, LRRC74B, TYW3, TRPV4, CARTPT, SLC7A2, POLR2J3, STING1, FOXG1, ASAH2, TCF19, SNAI2, SIX3, PPIH, COL21A1, CABCOCO1, MITF, SERPINA5, MYMX, CFAP65, CASQ2, CLDN5, DIPK2B, KCNE4, ENTREP2, APOBEC2, FOXJ1, TAF11L12, OTX1, KCTD12, ANKRD66, TTC29, MRPL10, NID2, ADGRL4, BLCAP, XIRP1, SYTL4, PROCR, HJV, UNC13C, MB, HIC1, ZNF701, FKBP2, GJA4, INSC, PIERCE1, ITGB6, CHRND, CFAP43, LRRC71, CEP20, SPTLC3, FPGT-TNNI3K, RASSF9, SNTN, TZMP1, CFAP77, LGALS8, RSPH10B, SH3BGRL3, CEMP1, WNT8B, TLE2, INSRR, DNAH7, SSC4D, TFDP1, ACADSB, DDR2, IFIT2, GTF2I, CFAP210, SMYD1, CIMIP6, GRHL2, SGSM3, PRLR, FOXF2, ZAP70, CNKSR3, ZNF160, COL25A1, VWA5B1, ACVRL1, PLD1, CFAP206, MYF5, NAT14, SH2D7, ALX4, RRBP1, DZANK1, CDKN2A, GLT8D2, LRRC46, MAFA, LMOD3, RFPL4AL1, CFAP61, PYGM, STIMATE, WFIKKN2, CAV3, PLA2G4A, RPS4Y1, OPN3, DECR1, TNN, GJA5, C7orf57, ARHGEF37, COL1A2, BRINP1, DNAAF1, TLR4, EGR2, SGCD, DDX19A, CFAP184, INPP4B, KIF12, ANXA1, EMCN, KLHL41, EMILIN1, CCNO, DCN, SOCS7, RBP1, HOXC4, DRC7, CIBAR2, SYNPO2, CFAP251, AGTR1, UNC5A, ELAPOR1, EBF1, C11orf97, COL12A1, DMRT2, AFAP1L1, OTX2, PIH1D2, LMNTD1, SLC39A8, KRT17, PAK3, PIP5K1B, IL5RA, PXMP4, LAMA1, METRNL, LASP1NB, IGSF10, TNNT1, MS4A6A, TRIM72, A2M, STARD13, MOK, RAB38, MEOX2, ZNF440, PLA2R1, FEZF2, CERKL, STX18, MS4A8, PECAM1, CARNS1, ARHGAP10, RANBP3L, REC8, PRAMEF12, BARHL2, FGF4, KIF9, KANK4, CMTM8, WNT5A, AKAP14, COL4A6, TMEM100, ODAD1, SNAP23, TMEM176B, NEK5, ABCA4, EPAS1, MAB21L1, PDGFRA, ACTC1, ABCA8, CD164L2, MYPN, MYOT, TCAF2, SRPX2, TBR1, ASB5, RPE65, KDM4E, CELF3, C22orf15, EGFR, USP9Y, RSPO3, TSPAN14, MIEN1, NUTM2A, LPAR6, PIGB, SERPINA3, FAM216B, SLC2A5, TGM2, STOML3, SNTB1, TNC, SRY, TM4SF1, AMPD3, HOXC10, IKBKG, CCDC13, OSR1, TANC1, CLEC18C, CA11, ART3, COL8A1, C14orf39, SPAG6, GSTA3, GAS2L2, LAYN, NOPCHAP1, DCAF12L2, ZNF721, STMND1, TSNAXIP1, IGSF11, OGN, DPP10, TPM2, HHEX, EHBP1L1, PILRB, CRY2, GUCY1A2, SLC16A5, IFI44, DNAH11, HAS2, ITGA4, NBPF10, EN2, TNFSF10, CEBPZOS, TLE6, CROCC2, CTTN, MBD3L2, HOXA4, CRYZ, EIF1AY, SNX31, RSPH10B2, GABRA5, PRSS12, HYCC1, ZNF667, TNNT2, CDH19, MATN3, SLFN13, RAPSN, MAP3K19, HOXC6, FAM124B, TP63, IRX1, XIRP2, RIMBP3B, ZFPL1, GTF2A2, GPAT3, TUBA1A, PRSS50, C10orf71, NTF3, SPEF2, TAF11L14, FAM229A, PLSCR1, ARSI, ADAMTS8, DNAI4, SLC25A41, GATA2, POU3F4, TRPM3, APLN, UBE2G2, C1orf105, RASSF7, DRD1, FYB2, OR51E2, PABPC1L2B, PDGFRL, ARL6IP4, PPFIA4, CDH15, MAL, CD72, TNNT3, CD99L2, SMPX, TUBGCP4, COPZ1, SEC14L6, ESAM, CFLAR, PLVAP, TBX15, SULF1, RGL3, TTC16, KCNAB2, GRM7, ASPN, WNT4, MFSD2A, EMILIN2, S100A1, STC1, MYOD1, DNAAF11, SHH, UBE2QL1, UTY, GFPT1, LAMB1, MAT1A, CCDC146, CADM1, ALX1, OR7C1, TNNC1, CFAP161, LRTM1, RASL12, KREMEN2, DNAJB13, ZNF717, HSPB3, CFAP44, SAR1A, ADAMTS16, DCTD, PKHD1, PRRX1, HOXB5, PHF10, CALB1, APLNR, DYNLRB2, PITX2, CARS1, PARM1, MYF6, TRDN, KCNJ13, COL3A1, NFATC2, SLC39A12, MYO18B, OAS2, CFAP70, NPNT, GSTM1, HNRNPH2, GJB7, CD93, CFAP46, NRK, NTSR1, CFAP100, H3Y2, MYO3B, SUOX, ZNF829, QPCT, KLHL31, SPAG8, ZNF213, TM4SF18, LRRC17, ADGB, DMKN, LRRC18, FOLR1, S1PR3, IL17B, TBL1XR1, ZNF474, HOXB4, RPL27, FMOD, SLC7A11, PRDM6, PTPRC, TWIST1, OTUD7A, KCTD4, DPP6, PHOX2B, ARHGAP15, SULT1A2, DES, BMP4, EFHC2, CFAP57, FLRT2, PAQR5, UBXN10, HAPLN1, RPL9, OLIG2, FNBP1L, HOXA10, SLFN12, PNPO, ALPK3, GDI1, GLI1, DNAI1, CEP43, TIGD1, HOXB1, PIAS1, ASB4, COBL, NCAM2, CHSY3, TFPI, CAVIN1, ATOH1, OMG, LPAR1, CFAP96, TEKT2, PAX1, SERTM1, PTH1R, TBX3, MGAT4C, CALD1, TMBIM1, HOXB6, CP, CLEC1A, CA12, ZNF528, CASS4, SCG2, DDX47, CDK2AP1, UNC45B, HK2, SLC28A3, CDCA7L, SRPX, ESM1, LRIG3, RASGRP3, SIX1, CIMIP2B, TLL1, NMU, MCIDAS, STRBP, CCDC57, FAP, CFAP157, EMX2, CD302, MMP14, CALML4, DAAM2, LRRC10B, SLC34A2, ADAM28, DTHD1, KIF6, NEK10, SLN, ECM2, KDR, C5orf58, NR2E1, SNX10, GBP1, LMX1B, SPEF1, TRIM61, CCDC163, ADGRG6, FN1, HTR2C, DCDC2, S100A6, KCND2, HSPA6, ESPNL, MAOB, SIAH3, CLDN19, ITPR1, DLEC1, FHAD1, SLC1A2

Column: JCSM-13-621-s001.xlsx-DEGs-Unnamed_6
Genes (786): C8orf48, TRA2B, HNRNPH2, H3Y2, GRAMD2B, FOXC1, CAPN7, PDGFRL, RETREG2, EGLN3, ZNF285, FMOD, BGN, CHRAC1, GSTM1, CPHXL2, ANP32E, RPL38, KDM4E, DNAH11, SRL, KANK4, EGR2, CAVIN2, DAB2, NBPF10, BCL11B, ACTC1, APOBEC2, PCDHGA10, THBS1, SARM1, SYTL5, FZD5, KIF6, CD101, DIO3, CBS, SIK1, NKX6-3, MAP1LC3B2, TNNI3K, COL22A1, SOX14, CD247, TRIM56, FAM111B, GPR62, COL6A3, PCDHGA3, LRRC61, NRK, FOSL2, BRMS1, WASHC3, FN1, ETS1, APBB2, CLEC18C, OTP, MRPL30, MYSM1, COL3A1, AURKC, ARMCX5-GPRASP2, ZNF99, UTS2B, SRSF11, PFKFB3, SYNPO2, WDR77, CLDN10, TCF4, CAV3, RNF144B, KIAA1755, PDZK1, CKMT1B, LHX4, NLRP14, DLGAP2, WNT1, PRG4, RFPL4AL1, SPON2, AS3MT, FOXC2, DNAI7, NEK11, TENT5B, ISY1, NEUROG2, DPP6, DNAH7, DDN, B3GALT9, BHLHE41, POGK, RGPD2, PCDHB5, TRIM48, ZNF428, LPAR1, PGM5, PDK3, NUPR1, ALDH1A2, PCDHGA6, CEND1, KLF5, TINCR, IGSF10, PLSCR4, FMO1, SLC22A3, GDF3, TNNT2, GSTM3, DAW1, SLC10A2, TRIM43, EDN3, SIX1, TRIM49C, TRIM11, NR4A2, ABHD6, TMEM41A, FSHR, IL1R1, PDE1A, F2RL2, TACR2, CAPN6, PRAM1, MRLN, SULF1, OTX1, MTMR10, C7, TBX18, IFIT3, CLIC6, SLC6A20, SAMD15, PRAMEF20, APLNR, NIBAN1, RNF6, PPIF, SYNPO2L, TRIM64B, CCNP, STX18, LOC102724594, CCN2, TAS2R4, CNTN4, MYH8, TTPA, CHRNA1, SLC25A41, ADAMTS15, MYBPH, FADS3, SP5, MBOAT7, TPRX1, RAB20, MT-ND4L, RGS11, LINC02210-CRHR1, ANKRD66, APOOL, ANGPT2, SOST, MLIP, HFE, DMBX1, NID1, MYL4, RGP1, TMC6, DES, POSTN, GSAP, FOXD1, MAMDC2, RAB3D, ZNF268, TAFA5, TXNIP, MED4, TAF11L12, OLIG3, CEP20, QDPR, LHX3, ZNF560, FNDC1, RPE65, OAS3, CRTAC1, PRELID2, CAPSL, TMBIM1, LAMC3, MFSD2B, CFH, TEKT1, ZFPM2, RBM7, MRGPRF, MT-ND4, ANGPTL1, ANKHD1-EIF4EBP3, BLOC1S3, GSX2, HLA-C, TMEM64, CLDN2, ATP1B4, ITIH5, MBD3L2, TRIM49B, ZNF717, PCDH1, IRAK1, NKX6-2, TSPYL5, SSU72L2, RDH16, HSPB3, MYL1, MRPL49, SLC39A12, KRTAP5-1, MRPL51, PTPN20, DCTN4, HYCC1, TRIM55, NFIB, ISLR, COL21A1, SPX, NRGN, CCDC93, CRHR1, MYPN, LUM, MKLN1, COL12A1, MEF2C, FLVCR2, ONECUT2, GJD2, PTGDS, ISY1-RAB43, B3GNT9, TNNT3, CLDN5, CSNK2A2, CHD5, CHRND, SERPINA3, RASSF9, TTN, DMAP1, FAM110B, FNBP1L, PRAMEF12, IGFBP5, MUSK, ZNF229, ALG10B, TMEM144, CIMIP5, EGFLAM, UTP4, TXLNB, RSPH10B2, SLC39A9, HEY2, EGR4, GABRG1, RAB5C, MAP3K19, ZNF492, MNS1, ACTRT3, ZNF587B, JCAD, TUBA1C, ABCA8, NCOA5, SLC28A3, MXRA5, APOL6, GPR78, EPHB6, NTS, NAPEPLD, CSPG4, BCKDHA, BMP2, GPRC5A, NFKBIL1, CXCL12, ADAMTS20, TAF11L14, PTF1A, MADCAM1, IGFBP2, NDST1, CYB5R3, GNL3L, SGMS2, BRIX1, CHRNA2, MITF, CRISPLD2, MYL11, PTGER4, USH2A, SLCO1A2, AGT, EPCIP, ZNF572, STOM, CXCL8, ECM2, COBL, NWD2, DCN, NR3C2, TCEAL5, DUT, XIRP2, TBX3, MYOM3, PCDHGA7, APOL4, SH3BP5, CENPH, ZNF471, TRIM49, PPP1R1B, HSPA2, MYH2, ROR1, MSC, PDE6C, ARL6IP6, CD248, GHR, TRAPPC3, TUBB1, HOXA10, FN3KRP, LMOD3, LBH, CSRNP1, RANBP3L, RHOJ, NAPSA, FLRT3, LYN, NEXN, POLR2J3, JAGN1, CDH15, CKM, VGLL3, EFHC2, SCX, CCDC80, CRYBG3, SLC26A7, CLDN11, ZNF736, CPQ, ITM2A, MPZ, MAP3K7CL, CTXN3, SST, SGPP2, COL8A1, KLHDC7A, SLITRK2, RAB21, SIGLEC1, ZNF223, NEDD9, MYH3, CDK2, PCDHB6, ANKRD36C, MYOG, RFPL4A, SRPX2, LRATD2, TUBB8, STC2, CCN4, ATOH1, PCLAF, RPS21, RASSF2, MYB, RGS5, FOSB, IVD, ACTA1, RFPL4B, ADCY2, CHD9NB, BDKRB2, FGF17, ICAM1, LAMA2, RBM4, SCARA5, COX7A2, ERMN, IGFL4, YIPF2, CA12, PRND, THBD, RSPO1, CLEC1A, IMPG2, MT-ND5, CBLN4, COL5A1, MFAP4, CNTN6, FAM216B, TNN, OSR1, TMED6, CDKN2B, TCERG1L, PRR32, ARL6IP4, CRYZL2P-SEC16B, PHF19, CAVIN1, TUBB8B, PLA2R1, SEC22A, KCNA5, LRRN4CL, CCDC170, POLR2F, KLF18, KCTD4, SLC7A11, HMGA2, MBLAC1, SMPX, SLC12A4, LRTM1, ARHGAP31, PPT1, PCDHGB7, SENP8, CHL1, LOX, FOXD2, ASPN, PRPH2, TGM2, SMYD1, NT5E, AK9, KBTBD8, CUZD1, MYOZ2, UNC45B, ACADSB, C1QTNF12, LAMP3, GATD3, FRG2C, SZRD1, VSX2, WDR49, THNSL2, MBD3L2B, GALNT5, SYNC, DCST2, RNF41, TMEM26, CD93, ZNF257, NID2, SHISA2, MMP1, PITX2, KLHL40, ITGB6, C1QL2, BRD2, IRX5, TCF19, HLA-DMA, DDX19A, HNRNPF, FOLH1, RGPD8, TAF11L11, TMEM170A, CAT, NEUROD6, PDGFRA, QNG1, FOXO6, NOTCH2NLA, ATP6V0C, ONECUT3, SLC4A5, PRAMEF1, GGACT, SLC16A12, SFTPA2, FAM24B, THAP12, ENPEP, IFI16, P2RY14, SMARCE1, ZHX1-C8orf76, SCAMP5, PLD1, FZD10, AFAP1L1, DIPK1C, XIRP1, S100A11, ALDH8A1, ADGRF5, LBR, MYOT, GPR19, PYGM, ARHGAP8, S1PR3, SERPINE1, IFI44, TNFRSF11B, PWP2, GXYLT2, NT5DC3, CHURC1, FRMPD1, MRPL48, COL15A1, MKX, TBC1D8B, RFPL2, ZCCHC24, RIBC2, ZMPSTE24, MPZL2, ALX4, ANKRD37, TP53I11, TSPAN14, PPP1R3E, ZFP1, HEG1, RAPSN, SSU72L1, MRPL10, TP63, MYH6, ALDH1A3, OGN, HJV, IL5RA, BPHL, OSMR, PCDHGA2, ERG, CEP41, GJA1, DOK3, HK2, IRX4, PLAAT4, EGR3, LDHA, PRL, SLCO1B3, CFAP96, PTPRC, SIX2, ADA2, PTRHD1, JPH2, PDXDC1, PEAR1, IGFBP3, PCDHA4, ELOF1, RBM43, CFAP251, TLR4, ITPR2, SERPINB8, B2M, MRM1, TFPI, SLC35F4, TFDP1, EPAS1, COL8A2, KIAA0040, IRX2, RAB43, ZNF578, SPTSSB, ZBTB37, SMOC2, ROPN1L, GASK1A, KLHL41, NKAPD1, ULK4, COL5A3, SLC34A2, ITGA1, GMNC, NPAS4, HLA-DRB1, NNAT, ZNF300, STING1, CTHRC1, ANKRD20A1, KCNH1, ZNF98, NFIX, DDIT4L, DUSP5, HTR2A, CCL2, OMD, VPS26A, IL1RAPL2, CD44, MME, PTPRT, SRPK3, SYTL2, KHDC1L, AP1G2, CEBPZOS, GPER1, LAMB1, GALNT16, FBXW11, SAMD8, HAS2, TSTD1, SHTN1, ARHGAP36, CNTD1, ZNF669, INHBA, TNR, OR51E2, SH2D5, FUNDC1, SNX15, CXCL2, EMC10, TAP2, SERINC3, HAPLN1, KCNIP2, STC1, DRD1, LYL1, MYH7, VWA5B1, OLFML1, ABCC9, TNNI1, PRDX1, HTD2, PCDHGA11, TIMP3, TRIM43B, TBR1, ASB5, PWWP3B, ALPK2, FHIP1A, FAM135B, TMEM119, NRIP1, ZSCAN4, ARSJ, DDR2, ARMCX5, ASAH2, KANK3, DGCR6, FIBIN, NFATC2, SNX31, WFIKKN2, PRELID1, MYOD1, LOC102723475, GBA3, PTTG1, TBX15, DPH5, BLCAP, CSNK1D, ALPG, FGF1, ZNF667, TLR3, TRIM64, VCAM1, H3Y1, NUDCD3, EDNRA, LOC102725191, TNC, COLEC12, STOML3, ADAM33, GPR50, KLF4, TRIM61, SLC6A13, COL1A1, CFI, EN2, CHCHD2, COL1A2, SAXO2, CIMIP2B, MT-ND6, TGFBI, ZNF317, SLC6A4, CTSF, WIPF2, GLIPR1L2, TRIM14, NPY5R, TNNI2, CP, GSX1, DMAC2L, GBP1, KIFC2, LRRN1, TMEM132C, PGAP1, TRPV4, SNAI2, URM1, KCNE1, DAXX, DDAH2, MYBPC1, TENT5C, UBXN10, PRAMEF14, VGLL2, SLN, NOMO1, LMOD2, KLF6, CDCA5, PRKAR1A
